Paper: PMC7934443
Source: Rummagene, which extracts columns of genes from supplementary tables. Genes are given as human symbols even where the study used another organism, and not in the table's order.

Column: 12935_2021_Article_1857.nxml--mRNA; 12935_2021_Article_1857.nxml--Ensemble_ID
Caption: with HR < 1 was considered as a protective gene (Fig. 3c and Table **2**)  The information of five prognostic mRNAs weighted by its multivariable LASSO regression coefficient, which importantly associated with overall survival in Asian patients with gastrointestinal cancerENSG00000125450ENSG00000167588ENSG00000143575ENSG00000113552ENSG00000115677
Genes (5): HDLBP NUP85 GNPDA1 GPD1 HAX1
